Gene lists read by software from the paper's tables and supplementary files (Rummagene). Names were converted to human gene symbols, whatever the organism studied; row order is not kept.

Genes (13): DHFR, RAB2A, TXNDC12, PAPSS1, APRT, ITPR2, GIT2, CNBP, LPXN, DCXR, EXOC1, RAP1B, PRDX1
Column: oc0c01624.nxml--gene_name
Caption: 24 for C14-biot-MCL, and 33 for C4-biot-MCL (Figure 5d; Table S7). As summarized in **Tables 5**  Most Significant Putative Targets of MCL in Leukemia Cells (M9-ENL1) as Determined Using the Three Biotinylated ProbesaEXOC1GIT2ITPR2DHFRRAB2ADCXRPAPSS1TXNDC12LPXNRAP1BCNBPAPRTPRDX1

Paper: PMC8161485
